Paper: PMC12533286
Source: Rummagene, which extracts columns of genes from supplementary tables. Genes are given as human symbols even where the study used another organism, and not in the table's order.

Column: ADVS-12-e05214-s002.docx-2-Target_gene_1; ADVS-12-e05214-s002.docx-2-ABC_score
Genes (19): ADGRE2, AOAH, ARID5B, BCL2A1, CCL2, CD83, KYNU, MEP1A, MPEG1, NDP, OTUD1, S100A8, SLC25A19, SMAD7, SPMIP3, TLR10, TRAF1, VAC14, ZFP36
